Source: Rummagene, which extracts columns of genes from supplementary tables. Genes are given as human symbols even where the study used another organism, and not in the table's order.

Genes (50): ANKRD2, APC2, ATG4C, ATG5, BRCA1, CCDC166, CDH20, CHRNE, COL9A1, DRC1, EIF2B3, FAM228A, GET1, GLI2, HLA-DQB2, KLK4, LDHAL6A, LOXL1, LUC7L, MAN2B1, MATN4, MTERF1, MTNR1B, NECAB3, NLRP2, NTNG2, OXCT1, PIWIL1, PNLDC1, PRR23A, PRR23B, PRSS41, PXDNL, RAD54B, RBM46, RFPL2, RWDD2B, SDHAF1, SLC35F3, SNCB, SPMAP1, STX1A, SYCP1, TCERG1L, TMEM263, TSTD1, USH1G, VPS51, YIF1B, ZNF727
Column: 41467_2022_29540_MOESM5_ESM.xlsx-S_Table3-Supplementary_Data_2_Phenotypes_associated_with_genes_that_have_2_differentially_methylated_CpGs
Caption: annotated to 176 genes, 55 of which contained at least two significant CpGs (Table **2**)  Supplementary Data 2

Genes (157): ADO, AFAP1, AFMID, AGBL4, AKR1B1, ALK, ANKRD2, ANKRD26, ANKRD30A, APBA1, APC2, APOA5, ARHGAP22, ARL4A, ATG4C, ATG5, ATP8B3, BANP, BET1, BOLA1, BRCA1, CACNA1H, CCDC166, CCSAP, CDH20, CHRNE, COL9A1, COX16, CRACDL, CYB5B, DRC1, EBF3, EIF2B3, EMCN, EML1, ENPP6, ERLIN2, FAM228A, FANCC, FCHO1, FGF22, FIGNL1, FSCN2, FUCA1, GABRB3, GALNT9, GET1, GGN, GLI2, GOPC, GPATCH1, GRB2, HLA-DQB2, HOXD4, INPP5A, KCNK5, KLHL8, KLK4, LBP, LDHAL6A, LILRB4, LONP2, LOXL1, LTN1, LUC7L, MAL2, MAN2B1, MATN4, MRPL3, MRPS25, MSX1, MTERF1, MTNR1B, MTOR, MYH7B, MYO1D, NABP2, NBEAL1, NDUFAF1, NECAB3, NLRP2, NPEPPS, NTNG2, NUP205, NUP58, NUS1, OCA2, OR4C13, OR51A2, OR5D16, OXCT1, PACS2, PCSK7, PDE11A, PDE7B, PIM1, PIWIL1, PNLDC1, POLR1E, PPP1R13L, PRR23A, PRR23B, PRSS41, PTGR2, PTPRQ, PXDNL, RAD54B, RASL11B, RBM46, RBPJL, RESP18, RFPL2, RGR, RHPN2, RPS6KA2, RPS6KC1, RWDD2B, RYR2, SCARA5, SCG2, SDHAF1, SLC17A7, SLC35F3, SLC5A1, SLC9A2, SLC9B1, SMYD3, SNAP91, SNCB, SPESP1, SPMAP1, SRP19, STX1A, SVIL, SYCP1, TBC1D12, TBC1D15, TBC1D19, TCERG1L, TCTN1, TEX14, TMEM263, TOGARAM1, TSPEAR, TSTD1, TTC29, TXNDC12, UQCRB, USH1G, USP48, VPS51, WDR19, YIF1B, ZNF708, ZNF709, ZNF727, ZPBP
Column: 41467_2022_29540_MOESM4_ESM.xlsx-Supplement_Table_1-Unnamed_8
Caption: distribution of the effect sizes in children was shifted to the left (median value −**1**)  Supplementary Data 1

Genes (159): ADO, AFAP1, AFMID, AGBL4, AKR1B1, ALK, ANKRD2, ANKRD26, ANKRD30A, APBA1, APC2, APOA5, ARHGAP22, ARL4A, ATG4C, ATG5, ATP8B3, BANP, BET1, BOLA1, BRCA1, CACNA1H, CCDC166, CCSAP, CDH20, CHRNE, COL9A1, COX16, CRACDL, CYB5B, DRC1, EBF3, EIF2B3, EMCN, EML1, ENPP6, ERLIN2, FAM228A, FANCC, FCHO1, FGF22, FIGNL1, FSCN2, FUCA1, GABRB3, GALNT9, GET1, GGN, GLI2, GOPC, GPATCH1, GRB2, HLA-DQB2, HOXD4, INPP5A, KCNK5, KLHL8, KLK4, LBP, LDHAL6A, LILRB4, LONP2, LOXL1, LTN1, LUC7L, MAL2, MAN2B1, MATN4, MRPL3, MRPS25, MSX1, MTERF1, MTNR1B, MTOR, MYH7B, MYO1D, NABP2, NBEAL1, NDUFAF1, NECAB3, NLRP2, NPEPPS, NTNG2, NUP205, NUP58, NUS1, OCA2, OR4C13, OR51A2, OR5D16, OXCT1, PACS2, PCSK7, PDE11A, PDE7B, PIM1, PIWIL1, PNLDC1, POLR1E, PPP1R13L, PRR23A, PRR23B, PRRG2, PRSS41, PTGR2, PTPRQ, PXDNL, RAD54B, RASL11B, RBM46, RBPJL, RESP18, RFPL2, RGR, RHPN2, RPS6KA2, RPS6KC1, RWDD2B, RYR2, SCARA5, SCG2, SDHAF1, SLC17A7, SLC35F3, SLC5A1, SLC9A2, SLC9B1, SMYD3, SNAP91, SNCB, SPESP1, SPMAP1, SRP19, STON1-GTF2A1L, STX12, SVIL, SYCP1, TBC1D12, TBC1D15, TBC1D19, TCERG1L, TCTN1, TEX14, TMEM263, TOGARAM1, TSPEAR, TSTD1, TTC29, TXNDC12, UQCRB, USH1G, USP48, VPS51, WDR19, YIF1B, ZNF708, ZNF709, ZNF727, ZPBP
Column: 41467_2022_29540_MOESM4_ESM.xlsx-Supplement_Table_1-Unnamed_9
Caption: distribution of the effect sizes in children was shifted to the left (median value −**1**)  Supplementary Data 1

Paper: PMC8989983
